Paper: PMC3548059
Gene lists read by software from the paper's tables and supplementary files (Rummagene). Names were converted to human gene symbols, whatever the organism studied; row order is not kept.

Column: v1.xml-Table_2-Gene
Genes (25): AGR3 AURKA BCAR1 BCAS1 BCAS4 BIN2 BRCA1 BRCA2 CALML4 CHRDL2 COMP FBLN2 GREB1 KLK10 LRATD2 MRPS26 NCOA6 PAX6 RUNX3 S100A14 SEPTIN1 SEPTIN9 SIM1 SNCG STAP2
